Paper: PMC2361445
Gene lists read by software from the paper's tables and supplementary files (Rummagene). Names were converted to human gene symbols, whatever the organism studied; row order is not kept.

Column: 6604087a.nxml--Unnamed_0
Caption: to identify transcript alterations in prostate fibroblasts that associated with the induction of senescence (**Table 1**)  A concise sampling of genes with altered expression in senescenceCXCL12VEGFCXCL1IL6IL8COL4A5SPARCSPP1MMP2MMP9TIMP1AREG
Genes (12): AREG VEGFA MMP2 COL4A5 SPP1 CXCL8 IL6 MMP9 SPARC CXCL12 CXCL1 TIMP1
